Paper: PMC12015589
Source: Rummagene, which extracts columns of genes from supplementary tables. Genes are given as human symbols even where the study used another organism, and not in the table's order.

Column: 41598_2025_98574_MOESM1_ESM.docx-1-Gene
Genes (16): BAX, BCL2L1, CASP3, COL4A1, DAB2, GATA3, KLF17, KLF4, MCL1, NANOG, NRF1, PDGFRA, POLG, PPARGC1A, SOX2, TFAM
